Paper: PMC8051727
Source: Rummagene, which extracts columns of genes from supplementary tables. Genes are given as human symbols even where the study used another organism, and not in the table's order.

Column: JCMM-25-3885.nxml--Gene
Caption: analysis. All the primer sequences used for ChIP‐qPCR are listed in Tables 2 and **3**  Negative Primers for ChIP‐qPCRMMP2RLAMC2PLAUSPARCL1CAMCXCR4S100A4
Genes (7): CXCR4 L1CAM LAMC2 MMP2 PLAU S100A4 SPARC
